Paper: PMC12181961
Source: Rummagene, which extracts columns of genes from supplementary tables. Genes are given as human symbols even where the study used another organism, and not in the table's order.

Column: mmc5.xlsx-Gene_sets-Gene_sets_for_GSEA
Genes (209): A2M ABCB1 ACTG2 ACTL8 ADGRL4 AFP AGXT2 AHSP AJAP1 AKAP7 ALDH3B2 ALKAL2 ANGPT1 APELA ARC ARHGAP36 ASCL2 BOLA3 C1QL2 C4orf51 C5orf47 CA10 CCDC172 CCNA1 CCSER1 CD53 CDH26 CFAP95 CHAC2 CHRNA9 CHST4 CLC COL8A1 COMT CPLX2 CRYL1 CT45A10 CXCL1 CXCL3 CXCL5 CYB5A CYP2B6 DHRS2 DPF1 DPPA2 DPPA3 DSEL DUSP2 EAF2 EPN3 ERVMER34-1 F11 FAM9C FCRL5 FGFBP1 GABRA4 GABRP GADL1 GALR1 GC GDF3 GGT6 GIMAP4 GNA14 GNA15 GPRC5A GPX2 GRIA1 GSTA2 GTSF1 HHLA1 HNF4G HOXB1 HPGD HPGDS HTR7 HTRA4 ICAM3 IDO1 IL15 IL1RAPL2 INHBA INSM1 IQSEC2 ISLR2 ITK KCNA2 KCNAB1 KCND2 KLRF1 LANCL3 LRRC10B LRRTM3 LYG2 LYVE1 MAEL MAFB MAGEB2 MALRD1 MAML2 MAS1 MCHR1 MEOX2 MGAT4C MGLL MOGAT3 MRAP2 MRPL1 MT1A MT1E MT1F MT1G MT1H MT1M MT1X MT2A MYH2 MYRFL MYRIP NANOG NANOGP8 NAT2 NDUFAF4 NKX1-2 NPNT NPPC NRK NTNG1 OTUD6B P2RX1 P2RY1 PARM1 PDE3A PF4 PHYHIPL PKD2L1 PLA2G2A PLA2G4C PLEKHA2 PLPPR4 POLR3G POSTN PPP1R17 PRDM14 PTGER2 PTPRB PYDC1 RASEF RASL11B RERG RGS7BP RIDA RIT2 RND3 RNF128 RORB RXFP1 S100A10 SAMSN1 SCG3 SCNN1B SEMG1 SERTM1 SHC3 SIX6 SKOR2 SLC17A6 SLC22A2 SLC30A2 SLC7A11 SLCO1C1 SLCO4C1 SLIRP SNCG SNTG1 SPIB SPP1 ST8SIA5 STON1-GTF2A1L SYNPO2 SYPL2 SYT2 TACSTD2 TERF1 TEX13B TEX14 THY1 TIMP4 TM4SF18 TMEM171 TMEM26 TMEM266 TMEM271 TMPRSS4 TMT1A TNFRSF8 TNFSF11 TNFSF15 TNMD TNNC2 TRHDE TRPM1 TSACC UGP2 VIT VSNL1 VWC2 WDR49 ZNF488

Column: mmc5.xlsx-Gene_sets-Unnamed_1
Genes (1051): ABCC11 ABCC12 ABCC9 ABCD1 ACADL ACHE ACKR2 ACKR3 ACOX3 ACSM4 ACSS3 ADAM12 ADAM19 ADAM29 ADAMTS18 ADAMTS9 ADAMTSL5 ADGRF4 ADGRG3 ADH1B ADRA2C AFF3 AGER AGFG2 AGT AJM1 AKAP19 ALDH1A2 ALDH1A3 ALDH8A1 ALG1L2 ALPK2 ALPK3 AMH AMHR2 AMIGO2 AMN ANGPT2 ANKDD1A ANKRD1 ANKRD34A ANKRD44 ANKRD55 ANKRD6 ANPEP APC2 APCDD1 APLNR APOA2 APOBEC2 APOBEC3D APOBEC3F APOBEC3G APOL3 ARHGAP24 ARHGAP29 ARHGAP40 ARK2C ARL13A ARL4D ARSF ARSL ARX ASB5 ASIC3 ATF7-NPFF ATP12A ATP13A5 ATP1B4 ATP4B ATP8B3 AZIN2 B3GNT8 B4GALNT3 BACE1 BACH2 BARHL2 BATF3 BCAR3 BCO2 BCORL1 BDKRB2 BGN BHLHE22 BHLHE40 BIRC3 BMP2 BMP4 BMPER BPIFA1 BPIFB2 BPIFB3 BPIFB4 BRICD5 BTBD19 BTG2 C16orf86 C19orf18 C1QTNF12 C1QTNF6 C20orf202 C20orf204 C2orf66 C3 C4A C4orf50 C5AR1 C6 C9orf153 CA12 CACNA1B CACNA1I CACNB3 CADM1 CALB1 CALCA CALCR CAMKK2 CAPN12 CAPN3 CAPS CASQ2 CASS4 CASTOR2 CATSPERB CAV2 CCDC116 CCDC146 CCDC154 CCDC170 CCDC177 CCDC182 CCDC183 CCDC200 CCDC60 CCDC81 CCDC92 CCN3 CCNG2 CCR7 CD177 CD1D CD300E CD37 CD48 CD6 CD70 CDA CDC42EP1 CDC42EP4 CDH10 CDH2 CDH20 CDH22 CDK15 CDK5R2 CDKN2B CDKN2C CDX1 CDX2 CEACAM1 CEACAM19 CEBPE CER1 CERKL CFAP221 CFAP43 CFAP47 CFAP74 CFAP77 CFLAR CGB7 CHL1 CHRNA1 CHST1 CHSY3 CILP CIMAP1B CIMIP2A CIROP CKM CLCF1 CLDN11 CLDN16 CLDN18 CLEC14A CLEC18B CLEC20A CLIC6 CLVS2 CMTM2 CMTM5 CNGA3 CNGA4 CNKSR3 CNTN4 CNTNAP2 COBLL1 COCH COL13A1 COL5A1 COL5A2 COL6A1 COL6A2 COL6A5 COL6A6 COL9A2 COLEC11 COLEC12 CORIN CORT COXFA4L2 CPB1 CPE CPN2 CRACDL CRHBP CRIP1 CRISP3 CRYBA2 CRYBB1 CSAD CSF3R CSGALNACT1 CSMD1 CSMD3 CTDSP1 CTXND1 CUBN CXCR4 CYP1B1 CYP26A1 CYP26B1 CYP27A1 CYP2D6 CYP2D7 CYP3A4 CYP3A43 CYS1 CYSLTR2 DACH1 DACT1 DCDC1 DCST2 DDIT4 DENND1B DIO3 DIRAS3 DISC1 DISP2 DKK1 DKK4 DLC1 DLX2 DMRT1 DMRTA2 DMTN DNAH10 DNAH6 DNAJC15 DNAJC22 DNAJC6 DNASE1L2 DNASE1L3 DNMT3L DOCK8 DOK7 DPYD DRC3 DRC7 DRD5 DRP2 DSCAM DSCAML1 DUOX1 DUOXA1 DUSP10 DUSP15 DUSP4 DYNC1I1 DYRK1B EBF2 EBF4 EDAR EFCAB8 EFEMP2 EFNA2 EFNA5 EGF EGFLAM EHBP1L1 ELFN1 ELL2 ELMO1 ELOVL2 EN1 EN2 ENC1 ENPEP EOMES EPCIP EPHA4 EPHA5 EPHB3 EPSTI1 ERBB4 EREG ERMN ERVH48-1 ESRRB ESYT3 ETS1 ETV2 EVX1 EYA2 F10 FADS6 FAM157D FAM167A FAM181B FAM222A FAM229A FAM24B FAM89A FAM9B FBLN1 FBLN5 FBLN7 FBN2 FBRS FBXL8 FBXO34 FER1L6 FFAR4 FGF17 FGF4 FGF7 FGF8 FHOD1 FILIP1L FKBP9 FLRT3 FNDC11 FOLR1 FOXA1 FOXA2 FOXC1 FOXC2 FOXD2 FOXD4 FOXE1 FOXF1 FOXF2 FOXG1 FOXI1 FOXL1 FOXN4 FOXQ1 FREM1 FRMPD2 FSHR FXYD2 FZD1 FZD7 FZD8 GABRA6 GABRB2 GABRR2 GAD1 GADD45A GADD45B GAL3ST4 GALNT9 GAPT GARIN1A GAS7 GASK1B GATA4 GATA6 GBX1 GCGR GCM1 GCNT3 GDF6 GDNF GFI1 GIPR GLDN GLIPR2 GLIS1 GLIS3 GLRA3 GLTPD2 GMPR GNAL GNAZ GOLGA8A GPC4 GPC6 GPER1 GPR135 GPR151 GPR39 GPR55 GPR78 GPSM1 GPSM3 GPT GRAP2 GREM2 GRIN3B GRK1 GRM1 GRM8 GRP GSC GSTO1 GSTT2B GUCY1A1 GYPA GYPB GYPE GZMM H1-0 HAND1 HAND2 HAS2 HBA2 HCN3 HES1 HGF HHEX HHIPL2 HLA-DQA1 HLA-DQB1 HLA-DRB1 HLA-DRB5 HLX HMX1 HMX3 HNF1B HNF4A HOGA1 HOXA10 HOXA11 HOXA13 HOXB3 HOXB4 HOXB6 HOXB7 HOXB9 HOXC4 HOXD1 HOXD10 HOXD13 HOXD4 HOXD9 HPX HS3ST1 HS3ST2 HSD3B2 HTR1E HTR3B IER3 IFI16 IFIT2 IGF2 IGIP IL11 IL13RA1 IL17B IL18R1 IL18RAP IL1RAPL1 IL33 IL33R IL36G IL6ST INHA INMT INSYN2B IPCEF1 IQCN IRX3 IRX5 ISL1 ITGA10 ITGA4 ITGA5 ITGA8 ITGB2 JAKMIP1 JCAD JHY KANK4 KCNA5 KCNAB2 KCNB1 KCNF1 KCNG1 KCNJ10 KCNJ13 KCNJ2 KCNJ5 KCNK12 KCNV1 KCP KCTD16 KCTD19 KDM6B KEL KIFC2 KIFC3 KL KLF15 KLF8 KLHL1 KLHL6 KLK6 KLRC1 KLRD1 KLRK1 KRT20 KRT24 KRT27 KRTAP5-11 L1CAM LAMC3 LAMP3 LBX2 LDLRAD4 LEFTY1 LEFTY2 LGALS12 LGALS4 LGALS9 LGR5 LHX1 LHX2 LIME1 LINGO3 LIPH LIX1 LIX1L LMNTD1 LMNTD2 LMO1 LMO2 LOX LRIG3 LRIT3 LRP10 LRRC15 LRRC2 LRRC3 LRRC43 LRRC4C LRRC66 LRRN2 LRRN4 LRTM2 LTC4S LVRN LY9 LYL1 LYPD1 LYST LZTS1 MAB21L3 MACROH2A2 MAGEB17 MAGEB3 MAGI3 MAMDC4 MAML3 MAMLD1 MAN1A1 MAPK7 MARK4 MATN3 MCF2L2 MDGA1 MDGA2 MEIS1 MEIS2 MEIS3 MEPE MERTK MESP1 MESP2 MFAP4 MGAM2 MGST2 MID2 MINAR1 MINAR2 MIXL1 MMP14 MMP9 MNX1 MOBP MOK MPIG6B MRC1 MRC2 MS4A8 MSMB MSR1 MSX1 MSX2 MTNR1A MUC13 MXD4 MXRA5 MYBPC1 MYCT1 MYH15 MYL4 MYL7 MYO15B MYO16 MYOF MYOG MYOM1 MYORG NBPF20 NBPF8 NBPF9 NCAM1 NCOA6 NCOR2 NCR1 NEXMIF NFASC NFIC NFKBIA NHLH1 NHLH2 NIBAN3 NKD1 NKG7 NKX2-2 NKX6-1 NKX6-2 NLRP10 NME8 NODAL NOG NOL3 NOTUM NPAP1 NPC1L1 NPPA NPPB NPR3 NR0B1 NRG2 NRN1 NRP1 NRP2 NTN1 NTN4 NTNG2 NTRK1 NWD2 NXPH4 NYAP1 OAS1 ODAD2 ODF2 OLFM1 OLR1 OPRK1 OR10A3 OR10A6 OR10D3 OR51M1 OR5AU1 OR5P2 OR5P3 OR8A1 OR8D1 OSGIN1 OSMR OTX1 OTX2 OVCH2 OXTR P2RX6 P2RY10 P3H2 PAG1 PAGE5 PALM PANX3 PARP3 PAX2 PAX4 PCDH10 PCDH20 PCDH7 PCDH9 PCDHA8 PCDHB6 PCSK2 PCSK4 PDE10A PDE4C PDE8A PDGFRA PDK1 PDZRN4 PEAR1 PFKFB4 PGA5 PHF24 PHKG1 PHLDA1 PHOSPHO1 PHOX2A PHOX2B PIK3CB PIK3CG PIK3R1 PIK3R5 PIK3R6 PITX2 PKD1L3 PKNOX2 PLAGL1 PLAU PLCE1 PLCXD3 PLD1 PLD6 PLEK PLG PLOD2 PLPP4 PLSCR4 PLXNA2 PMFBP1 PNPLA7 PNRC1 POLN POMC PPEF1 PPFIA4 PPFIBP1 PPP1R13L PPP1R14C PPP1R15A PPP1R16A PPP1R9B PRDM1 PRDM9 PREX1 PRKD1 PROB1 PROKR1 PROX1 PRRT1B PRSS1 PRSS2 PRSS22 PRTG PSKH2 PTCH2 PTGDR2 PTGFR PTPRE PTPRH PTPRM PURA PVRIG PXT1 QPCT RAB37 RAB4B RAB6D RAC2 RADIL RAPSN RASGRP3 RASSF10 RASSF6 RBM20 RBM24 RCSD1 RD3 RDH16 RELN REP15 RFPL1 RFPL2 RFPL3 RGCC RGS11 RGS8 RHAG RHBG RHOBTB3 RILPL1 RIMBP2 RIPOR1 RIPPLY1 RNF152 RNF183 ROBO4 ROR2 RP1L1 RPH3A RSPO3 RTL1 RTN4RL1 RUNX1 RXRG S1PR3 SAMD11 SAMD5 SCN3B SCNN1D SDR16C5 SEC31B SELPLG SEMA3E SEMA3F SEMA5A SEMA6D SERPINB9 SERPINE2 SETD7 SEZ6L SFTPD SGK2 SH2D1B SH2D4B SH3PXD2A SH3RF3 SH3TC1 SHB SHH SHISA2 SHISA6 SHISAL2B SHOC1 SHOX2 SIPA1L2 SIX2 SIX3 SLAMF1 SLAMF7 SLC16A11 SLC16A13 SLC16A3 SLC16A5 SLC1A1 SLC22A1 SLC25A34 SLC25A45 SLC25A52 SLC30A4 SLC34A3 SLC35F3 SLC36A2 SLC37A2 SLC39A8 SLC40A1 SLC43A2 SLC46A3 SLC47A2 SLC51B SLC5A4 SLC5A9 SLC6A1 SLC6A13 SLC6A16 SLC6A20 SLC7A14 SLC8A1 SLC8A3 SLC9A2 SLC9A5 SLCO2A1 SLCO6A1 SLFN5 SLIT3 SLITRK2 SMAD6 SMAD9 SMARCD3 SMIM28 SMIM32 SNAI1 SOFU1 SOX17 SOX18 SOX5 SP5 SPACA6 SPACDR SPATA9 SPDEF SPEM1 SPEM2 SPHKAP SPMIP1 SPMIP3 SPMIP8 SPOCK3 SRD5A2 SRRM5 SSTR4 SSUH2 ST8SIA1 ST8SIA4 ST8SIA6 STAB2 STK31 STPG3 SUFU SULF2 SUN2 SYNE1 SYNE3 SYNM TAFA3 TAS1R3 TBC1D10C TBC1D26 TBC1D3L TBC1D9 TBR1 TBX10 TBX20 TBX22 TBX3 TBX4 TBX6 TBXA2R TBXT TCAF1 TCEA3 TCHP TCIRG1 TDRD7 TENM2 TENM4 TET2 TEX101 TFAP2A TFF1 TGFA TGFB1 THBD TIGIT TIMP3 TIPE1 TLX2 TLX3 TMC2 TMC8 TMEM119 TMEM121 TMEM132C TMEM229A TMEM255A TMEM52B TMOD1 TNC TNFRSF13B TNFRSF9 TNFSF14 TNFSF9 TNR TNS2 TNS4 TOM1L2 TP53INP1 TP53INP2 TPRX1 TRADD TRH TRIP10 TRMT44 TRMT9B TRPM2 TRPV4 TRPV6 TSHR TSPAN32 TSPEAR TSPO2 TTC34 TTLL3 TWIST1 TXNIP TYMP UBL3 UCP3 UMODL1 UNC13C UNC5C UNC5CL UNC80 UNCX UPK1B USP3 VANGL1 VAX1 VEGFB VIM VIP VMO1 VWA3A VWA3B VWF WDR97 WIPF1 WLS WNT11 WNT3 WNT3A WNT4 WNT5A WNT8A WNT9B WT1 YAF2 YPEL2 ZACN ZAP70 ZBED2 ZBTB7C ZDHHC1 ZEB1 ZEB2 ZFHX3 ZFP28 ZMYND10 ZNF251 ZNF436 ZNF503 ZNF521 ZNF683 ZNF703 ZNF804A ZPLD1 ZSWIM4 ZSWIM5 ZSWIM6

Column: mmc5.xlsx-Gene_sets-Unnamed_2
Genes (832): AADACL4 ABCC8 ACADSB ACBD4 ACBD7 ACCS ACOXL ACRBP ACSBG2 ACTA2 ADAM12 ADAM23 ADAMTS13 ADCY4 ADCY6 ADCYAP1 ADGRG1 ADHFE1 AFF2 AGAP6 AGBL4 AHNAK ALAS2 ALDH3B1 ALDOB ALKAL1 ALOX12B ALX4 AMHR2 ANKRD33 ANKRD65 ANO3 ANO9 ANPEP APBA1 APC2 APOBEC2 APOL1 APOL4 ARFGEF3 ARHGAP15 ARHGEF17 ARHGEF37 ARID3C ARL13A ARL4C ARMH1 ARRDC4 ASIC3 ASTN1 ATAD3C ATF7-NPFF ATG16L2 ATP1A2 ATP2B4 ATP8B3 AZIN2 B3GAT2 B4GALNT2 BACH2 BAHCC1 BARHL1 BBOX1 BCL6 BCORL1 BGLAP BMP2 BMP5 BMPER BMPR1B BOC BRINP2 BRINP3 BST2 BTG2 BTN3A1 BTN3A2 BTN3A3 BTNL2 C10orf105 C11orf96 C19orf18 C1orf162 C1orf87 C3 C4orf50 C5 CA4 CABS1 CACNA1A CACNA1E CACNA2D4 CACNB3 CADM2 CAMK1G CAPS CASP10 CATIP CATSPERG CBX7 CCDC146 CCDC154 CCDC160 CCDC177 CCDC180 CCDC183 CCDC191 CCDC194 CCDC60 CCDC88B CCDC92 CCNG2 CD37 CD4 CD6 CD79A CDH10 CDH19 CDH23 CDH9 CDK15 CDK5RAP3 CDON CDRT4 CEACAM1 CEACAM19 CEACAM21 CEACAM7 CELF5 CELSR1 CFAP144 CFAP43 CFAP54 CFAP91 CFAP92 CGB7 CHD9NB CHI3L1 CHL1 CHRNB4 CIMAP1B CIMAP1D CIMIP2B CIROZ CITED2 CLDN18 CLDN3 CLDN5 CLEC18B CLEC4E CLGN CLIP3 CLMN CMTM5 CNKSR3 CNTN3 CNTN4 CNTNAP1 CNTNAP3B COBL COL13A1 COL15A1 COL4A5 COL4A6 COL9A1 COLGALT2 COLQ CORO6 COX6B2 CPXM1 CPZ CRB2 CREB3L3 CREBRF CRX CRYBA1 CRYZL2P-SEC16B CSAD CXCL11 CXCR4 CXXC4 CYP26A1 CYP26B1 CYP26C1 CYP2D7 CYP46A1 CYP4A11 CYP4F22 DACH1 DAZL DBH DCDC1 DCLK2 DCST2 DDIT4 DENND6B DGKI DLGAP1 DLK1 DLX5 DLX6 DMRT3 DNAAF3 DNAH6 DNAI1 DNHD1 DOCK3 DQX1 DRC7 DUOX1 DUSP15 DUSP4 DYRK1B EBF4 EDN1 EFCAB12 EFCC1 EFNA5 EFNB1 EFR3B EGR1 ELAPOR1 ELFN2 ELOVL3 EMX2 ENC1 ENTPD8 EPHA4 EPHA5 EPHB2 EPX ERAP2 ERBB4 ERN2 ERVV-2 ESRRB F10 F13A1 FA2H FABP7 FAIM2 FAM131C FAM163A FAM163B FAM178B FAM186A FAM20A FAM229A FAM24B FAM43A FAM47E FANK1 FAS FAT2 FAXDC2 FBLN7 FBN1 FBP2 FBXL20 FBXO43 FCN3 FEZ1 FEZF2 FFAR4 FGF17 FGF8 FGFBP3 FGFR3 FHOD3 FIBCD1 FIGNL2 FILIP1 FJX1 FLRT3 FLT3 FMO2 FOLR1 FOSB FOXE1 FOXF2 FOXG1 FOXN4 FOXS1 FPGT-TNNI3K FREM1 FRMD3 FRMPD2 FRRS1L FRY FRZB FST FXYD2 FXYD6 FYB2 FZD1 FZD2 FZD5 FZD7 FZD8 GAD1 GALP GAS1 GAS2L2 GHRH GJA10 GJA3 GJD3 GLDN GLI3 GLIS3 GLRB GNAZ GNG13 GNG8 GNMT GOLGA8B GPC3 GPER1 GPR153 GPR162 GPR173 GPR179 GPR39 GPR78 GPR85 GRAMD1B GREB1L GREM1 GRIN3B GRK5 GRM1 GRM3 GSC GSDMB GSX2 GTF2H4 GUCY1A1 H1-0 H6PD HAPLN1 HDC HECA HES1 HES4 HEYL HHAT HHEX HHIP HIF3A HIVEP3 HLA-DMB HLA-DQA2 HMGCLL1 HMX3 HOXC4 HPN HPSE2 HPX HSD11B1L HSD17B14 HSF4 HTR1D ID4 IDUA IFI16 IGDCC4 IGFBP5 IGFN1 IGIP IL1RAPL1 IL22RA1 ILDR2 INMT INSL3 INSYN2B IP6K3 IQCN IRAG2 IRS4 IRX1 IRX2 IRX3 IRX5 JCAD KCNA4 KCNAB2 KCNC1 KCNH1 KCNJ13 KCNK1 KCNN3 KCP KCTD16 KCTD19 KDM6B KIF19 KIRREL3 KLF15 KLHL24 KLK7 KLRB1 KLRD1 L3MBTL1 LAMP5 LBX2 LDHD LFNG LGALS3BP LGI1 LHFPL7 LHX4 LHX5 LHX8 LHX9 LIME1 LINGO3 LIX1 LIX1L LMNTD2 LMO1 LMO2 LMOD1 LMX1A LPAR1 LRIG1 LRIT2 LRP2 LRRC15 LRRC17 LRRC4B LRRC4C LRRC66 LRRN3 LUZP2 LYPD1 LYST MAB21L2 MAF MAGEB3 MAL MAML3 MAMLD1 MAP1LC3C MAP2 MAP6 MAPK10 MAPK4 MARCHF4 MATCAP2 MB MBNL2 MBNL3 MCF2L MCOLN3 MDGA1 ME3 MED13L MEIOB MEIS2 MEOX1 MEPE MFNG MGAM MIOX MLN MLXIPL MMP3 MORN5 MSRB3 MUC1 MUC16 MUC20 MUC4 MVP MXD4 MYF5 MYF6 MYO15A MYO15B MYOD1 MYOM1 MYRF MYT1 NAT16 NCALD NCAM1 NDNF NDST4 NEBL NFASC NFATC4 NGF NHERF4 NID2 NKAIN3 NME8 NOTCH2NLC NOXA1 NPAS1 NPAS2 NPHS2 NR0B1 NR2F2 NRAP NRCAM NRN1 NRP1 NRP2 NTF3 NTN1 NTN5 NTNG2 NTRK2 NUAK2 NWD2 ODAD1 OLFM3 OLFML2A OLFML3 OPRL1 OPTN OR13A1 OR8D1 OSTN OTOF OTOG OTX1 OTX2 OVGP1 P2RX6 P2RX7 P2RY8 PADI3 PAMR1 PANX3 PAPLN PAPPA PAQR6 PAQR8 PARVG PAX2 PAX3 PAX4 PAX6 PAX7 PCDH12 PCDH7 PCDHA8 PCDHB10 PCDHB11 PCDHB9 PCDHGA12 PDE10A PDE11A PDYN PGA5 PHC2 PHF24 PIGZ PIK3CD PILRA PKD1L2 PKDCC PKNOX2 PLAAT4 PLAGL1 PLCH2 PLCL2 PLD6 PLEKHB1 PLIN4 PLIN5 PLPP7 PLVAP PMEL PNRC1 POU2F3 POU3F1 POU6F2 PPFIA4 PPP1R3B PRDM1 PRDM16 PRDM7 PRELP PREX1 PRICKLE2 PRODH PROX1 PRR15L PRR5L PRRT2 PRRX1 PRSS23 PRSS33 PRTG PRTN3 PTGS1 PTMS PURA PVRIG PYROXD2 RAB40B RAI2 RARRES1 RASA4 RASA4B RBM24 RD3 RDH16 RFTN1 RGL1 RGMA RGMB RGS11 RGS6 RHBDL2 RHD RHOU RIN2 RIPOR3 RIPPLY3 RNASE1 RNF152 RNF183 ROBO2 RPS6KA5 RSPO1 RSPO3 RTL4 RTN1 RXRG S100A5 SBK2 SBK3 SCD5 SCG5 SCN11A SCN4B SCN7A SCNN1D SCRG1 SCUBE3 SDK2 SEC14L4 SEC16B SEC31B SEMA3E SEMA5B SEMA6D SERAC1 SERPINA1 SERPINA10 SERPINA2 SERPINA5 SESN3 SEZ6 SFRP1 SGCG SGIP1 SGK2 SGMS2 SH3PXD2A SH3TC2 SHC2 SHOC1 SHOX SIM2 SIX2 SIX3 SKIDA1 SLC17A8 SLC22A7 SLC25A27 SLC2A12 SLC35F3 SLC37A2 SLC38A4 SLC44A4 SLC4A8 SLC4A9 SLC5A1 SLC5A5 SLC6A1 SLC6A16 SLCO6A1 SLIT1 SLITRK1 SLITRK2 SMIM32 SMIM43 SMOC1 SMOC2 SNAP91 SOAT1 SORCS1 SOX1 SOX21 SOX3 SOX5 SOX9 SP5 SP7 SPATS1 SPINK8 SPMAP2 SPMIP1 SPMIP3 SPOCD1 SPRN SPTB SRRM5 SSC5D SSTR2 SSTR3 ST3GAL3 ST6GALNAC6 ST8SIA4 STARD9 STING1 STMN2 STOML3 STON1 SUFU SUSD4 SYT13 SYTL4 TAFA1 TAMALIN TAS2R19 TAS2R3 TBC1D10C TBC1D26 TBC1D3L TBL1Y TBX6 TBXT TCAF1 TCF21 TCHP TCIM TEKT2 TEKT5 TENM4 TET2 TFAP2A TFAP2B TFPI TGFB2 THNSL2 TINCR TKTL1 TLE4 TLR5 TM6SF2 TMEM114 TMEM119 TMEM132C TMEM204 TMEM255A TMEM278 TMEM88 TMIGD3 TMPRSS9 TNFRSF10C TNFRSF19 TNNT2 TOGARAM2 TOM1L2 TP53INP1 TPBG TRADD TRPM2 TRPM3 TRPM8 TSHZ2 TSPAN11 TSPAN15 TSPO2 TTC21A TTLL3 TTLL6 TTPA TXNIP UGT3A1 UNC5CL UNC80 UPK3A USH1C VARS2 VASH1 VGLL2 VIPR2 VSIR VSTM2L VSTM5 VWF WDR31 WFIKKN1 WFIKKN2 WLS WNT4 WNT8A WNT8B XCL1 XDH XKR5 YJEFN3 YPEL1 YPEL2 YPEL4 ZC3H12B ZC3H6 ZCCHC18 ZEB2 ZFHX4 ZFP2 ZIC1 ZIC4 ZMYND12 ZNF385B ZNF410 ZNF467 ZNF521 ZNF536 ZNF559-ZNF177 ZNF608 ZNF704 ZNF750 ZNF804B ZNF843 ZPLD1
